Gene lists read by software from the paper's tables and supplementary files (Rummagene). Names were converted to human gene symbols, whatever the organism studied; row order is not kept.

Genes (90): ABCA7, ADAM10, AFG3L2, ALDH18A1, ANG, ATL1, ATP13A2, ATP2B3, ATXN1, ATXN10, ATXN3, ATXN7, B4GALNT1, BSCL2, CACNA1A, CANT1, COQ8A, CYP7B1, DDHD1, DNM1L, DSTYK, EEF2, EGR2, ERLIN2, FA2H, FBXO7, FGF14, FIG4, FUS, GIGYF2, GJC2, HSPD1, HTRA2, HTT, ITPR1, KCNC3, KCND3, KIF1A, KIF1B, KIF5A, L1CAM, LMNA, LRRK2, MPZ, MTMR2, NEFL, NIPA1, NT5C2, OPA1, OPA3, OPTN, PARK7, PDYN, PINK1, PLA2G6, PLP1, PMP22, PNPLA6, PNPT1, POLG, PPP2R2B, PRKCG, PRKN, PSEN2, REEP1, RTN2, SLC33A1, SOD1, SPART, SPAST, SPG11, SPG21, SPG7, SPTBN2, SYNE1, TARDBP, TBP, TMEM126A, TMEM240, TPP1, TTBK2, TWNK, UCHL1, VAPB, VPS13D, WASF3, WASHC5, ZFYVE26, ZFYVE27, ZNF592
Column: v1.xml-Table_2-Type

Genes (89): AARS1, AFG3L2, AIMP1, ALS2, ANG, APOE, APP, ATL1, ATN1, ATP13A2, ATXN1, ATXN10, ATXN2, ATXN3, ATXN7, ATXN8, BSCL2, CACNA1A, COQ8A, CYP7B1, EGR2, FBXO7, FGD4, FGF14, FIG4, FUS, FXN, GDAP1, GIGYF2, GJB1, GJC2, HSPB1, HSPB8, HSPD1, HTRA2, HTT, ITPR1, KCNC3, KIF1B, KIF5A, L1CAM, LITAF, LMNA, LRRK2, MED25, MFN2, MPZ, MTMR2, NDRG1, NDUFV2, NEFL, NIPA1, OPA1, OPA3, OPTN, PLA2G6, PLEKHG4, PLP1, POLG, PPP2R2B, PRKN, PSEN1, PSEN2, RAB7A, REEP1, SBF2, SCN8A, SETX, SLC16A2, SLC33A1, SOD1, SPART, SPAST, SPG11, SPG21, SPG7, SPTBN2, SYNE1, TARDBP, TBP, TDP1, TTBK2, UCHL1, VAPB, VCP, WASHC5, YARS1, ZFYVE26, ZFYVE27
Column: v1.xml-Table_2-Gene

Genes (55): AFG3L2, ALS2, APP, ATL1, ATN1, CACNA1A, COQ8A, DNM2, EGR2, FGD4, FXN, GIGYF2, GJB1, GJC2, HSPB1, HSPB8, HSPD1, HTRA2, HTT, ITPR1, KIF1B, KIF5A, L1CAM, LMNA, LRRK2, MFN2, MPZ, MTMR2, NDRG1, NDUFV2, NEFL, NIPA1, OPA1, OPA3, OPTN, PARK7, PINK1, PLA2G6, PLEKHG4, POLG, PPP2R2B, REEP1, SBF2, SOD1, SPART, SPAST, SPG21, SPG7, SPTBN2, SYNE1, TARDBP, TBP, TTBK2, VAPB, WASHC5
Column: v1.xml-Table_3_1-Gene

Genes (25): AARS1, ANG, ATP13A2, ATXN2, ATXN7, ATXN8, BSCL2, CYP7B1, FBXO7, FGF14, FIG4, FUS, LITAF, MED25, PNPLA6, PRKCG, RAB7A, SETX, SLC16A2, SLC33A1, SPG11, TRPV4, UCHL1, YARS1, ZFYVE26
Column: v1.xml-Table_3_2-Gene

Genes (14): ANG, ATP13A2, ATXN7, BSCL2, CYP7B1, FBXO7, FGF14, FUS, PNPLA6, PRKCG, SLC33A1, TWNK, UCHL1, ZFYVE26
Column: v1.xml-Table_3_2-Subtype

Paper: PMC3407575
